Source: Rummagene, which extracts columns of genes from supplementary tables. Genes are given as human symbols even where the study used another organism, and not in the table's order.

Genes (46): ANXA2, ASPH, ATP5F1A, CALR, CALU, CKAP4, CNPY2, COL1A2, COL2A1, CRTAP, DNAJB11, ERO1A, ERP29, ERP44, FKBP10, FKBP9, FN1, GANAB, GOLIM4, HSP90AB1, HSP90B1, HSPA5, HYOU1, MVP, P3H1, P3H3, P4HA1, P4HA2, P4HB, PARP4, PDIA3, PDIA4, PDIA6, PLOD1, PLOD2, PLOD3, PPIB, PRKCSH, RCN1, RPS3, RPSA, SERPINH1, SPARC, TGM2, TXNDC5, UGGT1
Column: v1.xml-Table_1-Gene_Name

Paper: PMC4910512
